Source: Rummagene, which extracts columns of genes from supplementary tables. Genes are given as human symbols even where the study used another organism, and not in the table's order.

Genes (35): ZFP36, DDX39B, PCBP2, PDE3B, BIRC3, LAPTM5, ATP6V0C, HLA-DRB5, ATP5PD, ATP5PB, VIM, NME2, NSD3, CALHM6, PDE4B, TNFRSF13C, SYNGR2, G0S2, SMCHD1, ARHGAP45, PPDPF, RPL23, SF1, MYH9, CCL4L2, IFI30, RPS20, LIME1, GPX1, NOP53, CCL3L3, SELENOT, TRAPPC5, ITGB1, P2RY8
Column: Table_1.csv--Unnamed_1
Caption: Click here for additional data file

Paper: PMC8322955
